Paper: PMC5587648
Gene lists read by software from the paper's tables and supplementary files (Rummagene). Names were converted to human gene symbols, whatever the organism studied; row order is not kept.

Column: 41598_2017_11211_MOESM1_ESM.xlsx-HF_group-Gene
Caption: Supplementary information
Genes (38): ABCC9 ACTN2 AKAP9 ANK2 CACNA1C CACNB2 CASQ2 CAV3 DES DMD DMPK DSC2 DSG2 DSP EYA4 HCN4 JUP KCNE1 KCNH2 LDB3 LMX1B MYBPC3 MYH6 MYH7 MYL2 MYL3 RYR2 SCN5A SGCD SNTA1 TCAP TMEM43 TNNI3 TNNT2 TPM1 TTN TTR VCL

Column: 41598_2017_11211_MOESM1_ESM.xlsx-Control_group-Gene
Caption: Supplementary information
Genes (37): ABCC9 ACTN2 AKAP9 CACNA1C CACNB2 CASQ2 DES DMD DMPK DSC2 DSG2 DSP EYA4 HCN4 JUP KCNE1 KCNH2 KCNQ1 LDB3 LDLR LMX1B MYBPC3 MYH6 MYH7 MYL2 PKP2 PRKAG2 RYR2 SCN4B SCN5A SGCD TMEM43 TNNI3 TNNT2 TPM1 TTN VCL
